Gene lists read by software from the paper's tables and supplementary files (Rummagene). Names were converted to human gene symbols, whatever the organism studied; row order is not kept.

Genes (38): CCL2, CCL7, CCL8, CD40LG, CXCL10, CXCL11, CXCL13, CXCL5, CXCL9, FGF2, HGF, IFNG, IL10, IL13, IL15, IL17A, IL18, IL2, IL22, IL27, IL3, IL31, IL4, IL5, IL6, IL7, IL9, KITLG, LIF, LTA, MIF, TNF, TNFRSF1B, TNFRSF8, TNFSF10, TNFSF12, TNFSF13B, TSLP
Column: jciinsight-7-157285-s176.xlsx-Table_S4_Cytokine-Supplemental_Table_4_Cytokine_concentrations_in_conditional_media
Caption: Supplemental table 5

Paper: PMC9746909
